Paper: PMC5105123
Source: Rummagene, which extracts columns of genes from supplementary tables. Genes are given as human symbols even where the study used another organism, and not in the table's order.

Column: srep36603.nxml--Gene_Symbol
Caption: 1-SE maximum of 95 transcripts corresponding to 84 unique genes, which are displayed on **Table 3**  Gene signature of 95 transcripts (probesets) corresponding to 84 genesABCA13ANKRD22ANXA3AP3B2APOBEC3BARG1ARSBATP1B1AZU1BHLHE41BPICAMPCEACAM1CEACAM6CEACAM8CHI3L1CHIT1CLEC1BCPVLCRISP2CRISP3CTSGCXCL8DEFA4ELANEETV7F2RL1FCER1AFCRL3FGF13FGFBP2GPR84GZMHHBZHLA-DPA1HLA-DQA1HLA-DQB1HPIGHIGJIGLC1IGLV1-44INHBAITGA2BLCN2LGALS2LOC389906LOC441528LOC728613LTFMMDMMP8MMP9MPOMS4A14MS4A3MYL9NFIBNLRP2NRG1OLFM4OLR1ORM1PAX8-AS1PDK4PGLYRP1PI3PRTN3PTGDSRETNRNASE3RNASE6SERPINB10SH2D1BSIGLEC1SIGLEC5SLPITACSTD2TCN1TGFB1I1TMEM45ATNFRSF17TPPP3ZDHHC19
Genes (78): CAMP, TGFB1I1, ETV7, LTF, NFIB, RNASE3, ATP1B1, TMEM45A, ANXA3, TPPP3, CEACAM8, MS4A14, AP3B2, CRISP3, INHBA, ARG1, PTGDS, MMP8, PGLYRP1, TCN1, RNASE6, TNFRSF17, FCRL3, CXCL8, BPI, FGFBP2, CHI3L1, F2RL1, DEFA4, SERPINB10, MS4A3, CTSG, ELANE, APOBEC3B, CRISP2, LCN2, HLA-DQB1, ABCA13, HLA-DPA1, RETN, GZMH, PI3, OLFM4, HLA-DQA1, NRG1, ARSB, BHLHE41, CEACAM1, SLPI, LGALS2, SIGLEC5, SIGLEC1, HBZ, PRTN3, FGF13, FCER1A, CEACAM6, TACSTD2, CHIT1, CPVL, MPO, MYL9, OLR1, IGH, PDK4, NLRP2, ORM1, MMP9, HP, ANKRD22, ZDHHC19, CLEC1B, GPR84, SH2D1B, AZU1, ITGA2B, MMD, JCHAIN
